Paper: PMC12357851
Gene lists read by software from the paper's tables and supplementary files (Rummagene). Names were converted to human gene symbols, whatever the organism studied; row order is not kept.

Column: 41523_2025_802_MOESM1_ESM.pdf-0-Unnamed_0; 41523_2025_802_MOESM1_ESM.pdf-31-Unnamed_0
Genes (19): AR, BRAF, CCND1, CCND2, CCNE1, CDK4, CDK6, EGFR, ERBB2, ESR1, FGFR1, FGFR2, KIT, KRAS, MET, MYC, PDGFRA, PIK3CA, RAF1

Column: 41523_2025_802_MOESM1_ESM.pdf-1-Unnamed_0
Genes (34): AKT1, APC, ARID1A, BRAF, BRCA1, BRCA2, CCND1, CDH1, CDKN2A, EGFR, ERBB2, ESR1, FBXW7, FGFR1, FGFR2, GATA3, GNAS, HRAS, IDH1, JAK2, KIT, KRAS, NF1, NRAS, PDGFRA, PIK3CA, PTEN, RAF1, RB1, RHOA, SMAD4, STK11, TP53, VHL

Column: 41523_2025_802_MOESM1_ESM.pdf-2-PTPN11
Genes (18): ARAF, ATM, CDK12, CHEK2, CTNNB1, FGFR3, HNF1A, IDH2, JAK3, MAP2K2, MAPK1, MPL, NFE2L2, NOTCH1, RET, RIT1, TERT, TSC1

Column: 41523_2025_802_MOESM1_ESM.pdf-3-Unnamed_0
Genes (34): AKT1, APC, ARID1A, ATM, BRAF, BRCA1, BRCA2, CDH1, CDKN2A, EGFR, ERBB2, ESR1, FGFR1, FGFR2, FGFR3, GATA3, HRAS, IDH1, KIT, MAP2K1, NF1, PDGFRA, PIK3CA, PTEN, PTPN11, RAF1, RB1, RET, RHOA, SMAD4, STK11, TERT, TP53, VHL

Column: 41523_2025_802_MOESM1_ESM.pdf-4-RIT1
Genes (29): ALK, AR, ARAF, CCND1, CCND2, CCNE1, CDK12, CDK4, CDK6, CDKN2B, CTNNB1, DDR2, FBXW7, GNA11, HNF1A, MAP2K2, MAPK3, MET, MLH1, MSH6, MTOR, MYC, NFE2L2, NOTCH1, NTRK1, NTRK3, ROS1, SMO, TSC1

Column: 41523_2025_802_MOESM1_ESM.pdf-32-Unnamed_0
Genes (32): AKT1, APC, ARID1A, BRAF, BRCA1, BRCA2, CCND1, CDH1, CDKN2A, EGFR, ERBB2, ESR1, FBXW7, FGFR1, FGFR2, GATA3, GNAS, HRAS, IDH1, KIT, KRAS, NF1, NRAS, PDGFRA, PIK3CA, PTEN, RAF1, RB1, RHOA, SMAD4, TP53, VHL

Column: 41523_2025_802_MOESM1_ESM.pdf-33-JAK2
Genes (20): ARAF, ATM, CDK12, CHEK2, CTNNB1, FGFR3, HNF1A, IDH2, JAK3, MAP2K2, MAPK1, MPL, NFE2L2, NOTCH1, PTPN11, RET, RIT1, STK11, TERT, TSC1
